Paper: PMC11594028
Gene lists read by software from the paper's tables and supplementary files (Rummagene). Names were converted to human gene symbols, whatever the organism studied; row order is not kept.

Column: ijms-25-12052.nxml-Table_2-Gene
Genes (12): MRC1, SMAD4, KCNK3, LYVE1, SDR42E1, EGFR, TNNI3, EP300, PLA2G2A, NOTCH1, CALM3, ADAMTS9
